Gene lists read by software from the paper's tables and supplementary files (Rummagene). Names were converted to human gene symbols, whatever the organism studied; row order is not kept.

Genes (14): ABCB1 ABCC2 BCL11A CYP2C19 CYP2C9 GABRA1 GABRA6 GABRG2 GLO1 SCN1A SCN1B SCN2A SCN9A STAT3
Column: sj-docx-1-tan-10.1177_17562864241273087.docx-1-Gene; sj-docx-1-tan-10.1177_17562864241273087.docx-3-Gene

Paper: PMC11418302
